Paper: PMC9886283 (part 5 of 238)
Gene lists read by software from the paper's tables and supplementary files (Rummagene). Names were converted to human gene symbols, whatever the organism studied; row order is not kept.

Column: Table1.XLSX-target_module_up_symbol-Unnamed_151
Caption: Click here for additional data file
Genes (2496): A4GALT AARSD1 ABCA1 ABCA7 ABCB7 ABCC3 ABCC5 ABCD1 ABCE1 ABCF2 ABCF3 ABHD11 ABL1 ABLIM1 ACAA1 ACAA2 ACACA ACADSB ACBD3 ACBD4 ACOT13 ACTL6B ACTN3 ACTR1B ACTR5 ACVR1 ACVR1B ACVRL1 ADAM10 ADAM11 ADAM12 ADAM17 ADAM19 ADAMTS6 ADAT1 ADCK2 ADCY3 ADCY9 ADGRA2 ADGRB2 ADGRL2 ADGRL3 ADH1A ADIPOR1 ADIRF ADISSP ADK ADO ADPGK ADPRH ADPRM AEBP1 AEN AFAP1 AFG3L2 AGAP2 AGBL5 AGFG1 AGO1 AGO4 AGPAT4 AGR2 AGRN AGT AIFM1 AIM2 AK4 AKAP17A AKAP5 AKAP6 AKAP7 AKAP8 AKAP8L AKIRIN1 AKR1A1 AKR7A2 AKR7A3 ALCAM ALDH1A1 ALDH1L1 ALDH2 ALDH3B1 ALDH6A1 ALDH9A1 ALDOA ALDOC ALG12 ALG3 ALG5 ALG8 ALOX5 ALOX5AP ALOXE3 AMD1 AMDHD2 AMOTL2 AMZ2 ANGPT2 ANKFY1 ANKMY1 ANKRD10 ANKRD11 ANKRD2 ANKS1A ANO10 ANO3 ANP32B ANP32E ANTKMT ANXA4 ANXA5 ANXA9 AP2M1 AP3M2 AP4E1 AP5Z1 APOBEC3C APOL1 APP APRT AQR ARAP1 ARF3 ARF5 ARFGEF1 ARFIP1 ARG2 ARHGAP11A ARHGAP17 ARHGAP25 ARHGAP26 ARHGEF12 ARHGEF3 ARHGEF4 ARHGEF40 ARHGEF6 ARHGEF7 ARID3B ARIH1 ARIH2 ARL15 ARL2 ARL3 ARL4C ARL6IP1 ARL6IP4 ARMC1 ARMC9 ARMCX3 ARMH3 ARPC1B ARPP19 ARSB ARSF ART4 ASAH1 ASAP1 ASAP2 ASB8 ASCC1 ASF1B ASGR1 ASH1L ASH2L ASIC2 ASNSD1 ATAD5 ATF6 ATG4A ATP10D ATP1A1 ATP1B3 ATP2B2 ATP2C2 ATP5F1A ATP5F1C ATP5F1D ATP5MC1 ATP5MC2 ATP5ME ATP5PB ATP5PD ATP5PF ATP5PO ATP6AP1 ATP6AP2 ATP6V0B ATP6V0D1 ATP6V0E2 ATP6V1A ATP6V1E1 ATP6V1G1 ATRAID ATRNL1 AUNIP AVPI1 AVPR1A AXIN1 AZIN1 B3GAT3 B4GAT1 B9D2 BABAM2 BACE2 BAG2 BAG4 BAG5 BAHD1 BAIAP3 BAZ1A BBIP1 BBOF1 BBS9 BCAM BCAS1 BCAT1 BCKDK BCL10 BCL2 BCL2L13 BCL7B BCLAF1 BCS1L BECN1 BHLHE40 BICC1 BICDL1 BICRAL BIRC3 BIRC5 BLCAP BLM BLMH BLNK BLTP2 BLZF1 BMI1 BMP1 BMP6 BMP7 BNC1 BOP1 BRAF BRAP BRCA2 BRD3OS BRD4 BRD8 BRD9 BRINP1 BRINP3 BRMS1 BRSK2 BRWD1 BSDC1 BST2 BTBD8 BTG2 BTK BTN2A2 BUB1 BUB3 BUD23 BUD31 BYSL BZW1 BZW2 C11orf58 C11orf68 C1orf159 C1orf174 C21orf91 C2CD2L C2CD3 C2orf68 C2orf72 C5AR1 C5orf15 C8orf33 CA11 CA2 CA4 CA8 CA9 CABP1 CACNA1A CACNA1H CACNA1I CACNA2D1 CACNB1 CACNG3 CACYBP CADM1 CADPS2 CALD1 CALU CALY CAMK1G CAMK2A CAMK2N1 CAMKK2 CAMKV CAMSAP1 CAND1 CANT1 CAPN10 CAPN15 CAPN7 CAPZB CARD14 CARF CARMIL1 CASK CASP1 CASP10 CASP2 CASP6 CASP8 CASS4 CAV2 CBFB CBL CBR1 CBX1 CBX3 CCDC177 CCDC57 CCDC88A CCDC93 CCKBR CCL2 CCL22 CCN5 CCNA1 CCNA2 CCNB2 CCNE2 CCNF CCP110 CCPG1 CCR1 CCRL2 CCT4 CD14 CD151 CD160 CD164 CD248 CD3E CD55 CD68 CD99 CDADC1 CDC123 CDC23 CDC42EP1 CDC42EP3 CDC50A CDC7 CDC73 CDCA3 CDCA4 CDCA8 CDH16 CDH2 CDH20 CDH22 CDH4 CDK11A CDK14 CDK20 CDK2AP2 CDK3 CDK4 CDK6 CDK7 CDKL2 CDKL3 CDKN2AIP CDKN3 CDON CDS2 CEBPA CEBPZ CELF2 CELSR1 CELSR2 CEMIP2 CENPN CENPQ CEP162 CEP192 CEP70 CEP72 CERK CERS2 CERS6 CES1 CFAP410 CFAP46 CFAP69 CFAP74 CFLAR CGRRF1 CHEK1 CHEK2 CHKB CHM CHMP2A CHMP7 CHPF2 CHPT1 CHRNA10 CHST1 CHST15 CHUK CIAPIN1 CIRBP CISD1 CKS1B CLCN5 CLDN7 CLEC1A CLEC3B CLEC7A CLIC3 CLK3 CLMN CLN8 CLNS1A CLPP CLTB CMC2 CMTM6 CNGA1 CNIH1 CNKSR1 CNKSR2 CNNM1 CNOT4 CNOT7 CNPY3 CNTLN CNTNAP2 COA3 COA4 COCH COL14A1 COL3A1 COL4A1 COL4A6 COL5A3 COL8A2 COL9A1 COLEC12 COMMD4 COMMD8 COPB1 COPS3 COPZ1 COQ10B COQ7 COQ9 CORIN CORO1B COX15 COX17 COX6A1 COX7A2L CPE CPED1 CPLANE1 CPM CPNE6 CPSF6 CPT2 CPVL CREB3 CREB3L1 CREG1 CRELD2 CRIP1 CRIPT CRISP2 CRISPLD2 CRMP1 CRYBG3 CRYZ CSDC2 CSE1L CSF1 CSF2RB CSF3 CSK CSNK1G3 CSNK2A2 CSPG4 CSPP1 CST6 CSTPP1 CTAGE9 CTC1 CTCF CTDP1 CTIF CTNNAL1 CTNNB1 CTRL CTSD CTSE CTSF CTSH CTSO CTTN CUL2 CUL3 CUL9 CUTA CXCL10 CXCL5 CXCR4 CXXC1 CXXC4 CYBA CYP1B1 CYP27A1 CYP2D6 CYRIA CYTH1 DAG1 DAP DARS1 DAZAP2 DBF4B DBP DCAF16 DCAF4 DCK DCLK2 DCPS DCTN6 DCTPP1 DCX DDB2 DDIT3 DDO DDR1 DDR2 DDX1 DDX18 DDX23 DDX24 DDX39A DDX43 DDX46 DDX49 DDX5 DDX54 DECR1 DEFB1 DELE1 DENND1A DENND1B DENND1C DENND2A DENND5A DENND5B DENND6B DERL1 DES DEXI DFFB DGCR8 DGKG DGKQ DGUOK DHDDS DHFR DHRS1 DHRS12 DHRS7 DHX15 DHX34 DHX58 DHX9 DIAPH1 DIMT1 DIO3 DIPK2B DKK1 DKK2 DLG5 DLL3 DMAC2L DNAAF5 DNAH6 DNAH7 DNAI2 DNAI7 DNAJB2 DNAJC15 DNAJC17 DNAJC28 DNAJC9 DNALI1 DNASE2 DNM1 DNMBP DNMT1 DOCK2 DOCK3 DOCK4 DOK3 DOLK DPH2 DPP3 DPYSL3 DR1 DRC11 DRC8 DRC9 DSC1 DSCC1 DSG3 DTL DTWD1 DTX2 DTX3 DTYMK DUOX2 DUS1L DUSP8 DUT DVL1 DYNLT1 DYRK3 DYRK4 E2F2 E2F4 E2F5 E4F1 EBI3 EBNA1BP2 EBP ECD ECHS1 EDEM1 EDEM2 EEA1 EEF1A1 EEF1D EFCAB14 EFCC1 EFHD2 EFNA1 EFS EGF EGFL6 EHD1 EHD3 EIF1B EIF2AK3 EIF2B1 EIF2B3 EIF2B4 EIF2D EIF2S1 EIF2S2 EIF3I EIF3J EIF3K EIF4A2 EIF4A3 EIF4B EIF4G2 EIF4H ELF2 ELK1 ELK4 ELOVL2 ELSPBP1 EMC2 EMC3 EMC7 EMD EMID1 EMP3 EN1 ENOSF1 ENSA ENTPD1 ENTPD4 ENTREP2 EP300 EPB41L1 EPCAM EPHA2 EPHB1 EPHB2 EPM2A EPN3 ERAP2 ERBB4 ERCC2 ERCC3 ERCC6L ERG28 ERH ERICH1 ERN1 ESM1 ESRP1 ETF1 ETFB ETFDH ETV1 ETV7 EVC EVL EXOSC10 EXOSC2 EXOSC8 EXOSC9 EXPH5 EYA3 EZH2 FAF1 FAM111A FAM124B FAM13A FAM162A FAM171A1 FAM174B FAM20B FAM216A FAM32A FAM50A FANCC FAR2 FASTK FASTKD5 FAT2 FAXDC2 FBP1 FBXL15 FBXL7 FBXO34 FBXO38 FBXO9 FBXW11 FCER1G FCGR2C FCN1 FCN3 FCRL2 FEZ1 FEZF2 FGF5 FGF7 FGFR1 FGFR2 FH FHIT FHL3 FIG4 FILIP1L FKBP11 FKRP FLOT2 FLRT1 FLT3LG FMO1 FMO3 FMO4 FMR1 FNBP4 FOLR2 FOXD2 FOXF1 FOXF2 FOXI1 FOXO1 FOXO3 FRG1 FRMPD4 FRS2 FSCN1 FST FUBP1 FUS FUT1 FUT8 FZD1 G3BP1 G3BP2 G6PD GABARAPL2 GABPA GABRA3 GABRB1 GABRD GAD2 GADD45A GADD45B GAK GALNT1 GALNT3 GALNT7 GAN GAR1 GAS2L1 GASK1B GBP2 GBX2 GCC1 GCC2 GCK GDAP1 GDAP2 GEM GFOD1 GGCX GGH GGNBP2 GGT5 GIMAP5 GINS2 GINS3 GJA5 GJC2 GLB1 GLI2 GLOD4 GLRX3 GLRX5 GLS GLT8D2 GMDS GNA11 GNAI2 GNAZ GNG12 GNG13 GNL3 GOLGA1 GOLGA2 GOLGB1 GOLM1 GOSR2 GPATCH2L GPATCH8 GPBP1L1 GPC1 GPD2 GPER1 GPLD1 GPM6B GPN2 GPR132 GPR137 GPR137B GPR157 GPR161 GPR162 GPR20 GPR37L1 GPR39 GPR4 GPRASP3 GPRIN2 GPSM3 GPX4 GRAMD4 GRB2 GREB1L GREM1 GRIA3 GRIK1 GRIK4 GRIN1 GRIN2C GRK3 GRK6 GRM1 GRM5 GRSF1 GRTP1 GSE1 GSK3A GSPT2 GSS GSTA3 GSTM4 GSTZ1 GTF2B GTF2H1 GTF2H5 GTF3A GTPBP8 GUCY1A1 GYG2 GZMK H1-2 H2AC6 H2AJ H2BC21 H2BC9 H3-3B H6PD HADHA HCCS HDAC2 HDAC5 HDAC6 HDAC9 HEATR6 HECA HECTD4 HELZ HERC4 HERC6 HIF1AN HIF3A HIP1R HK3 HLA-DPB1 HLA-DQA1 HLA-DRA HLA-F HLCS HMCES HMG20B HMGA1 HMGA2 HMGB2 HMOX2 HNMT HNRNPA1 HNRNPA3 HNRNPAB HNRNPC HNRNPD HNRNPDL HNRNPH3 HNRNPK HNRNPM HOMER2 HOMER3 HOXA1 HOXA3 HOXA5 HOXA6 HOXB2 HOXC4 HOXC5 HOXD10 HOXD9 HP HPF1 HPN HPS1 HRAS HRH1 HRH3 HROB HS3ST2 HSD17B10 HSD17B14 HSD17B8 HSF2 HSF4 HSP90B1 HSPA14 HSPA4 HSPA6 HSPA8 HTN3 HTR1E HYOU1 IARS2 ICAM1 ICAM3 ICAM4 ICMT IDI1 IER5 IFIT1 IFIT2 IFITM2 IFT25 IFT38 IFT56 IFT57 IFT70A IGBP1 IGF2BP2 IGFBP4 IGHMBP2 IK IKBKB IKZF5 IL10RA IL13RA1 IL18RAP IL1A IL1B IL2RA IL33R IL36R IL3RA IL4R IL6ST INA INAVA INCENP ING3 INPP1 INPP4B INPPL1 INSM1 INTS3 IPO7 IPO9 IQSEC2 IQSEC3 IRF2BP1 IRS2 IRX4 ISG20L2 ISYNA1 ITGA1 ITGA2 ITGA4 ITGA8 ITGAE ITGB2 ITGB5 ITGB7 ITM2A ITPKC ITSN2 JADE2 JAK2 JAK3 JCAD JMJD4 JOSD1 JPH2 JPT1 JTB JUN KANK2 KANSL1L KANSL2 KAT2A KAT5 KATNA1 KAZN KCMF1 KCNA1 KCNAB1 KCNB1 KCNC1 KCNC4 KCND2 KCNG1 KCNH6 KCNJ6 KCNJ9 KCNK10 KCNK12 KCNMB2 KCNMB4 KCNN3 KCNS3 KCTD14 KCTD15 KCTD20 KCTD5 KCTD9 KDM1A KDM5A KDM5B KDM6A KEAP1 KERA KHDRBS1 KHDRBS2 KHDRBS3 KHNYN KIAA0232 KIAA0319L KIAA0753 KIF14 KIF18B KIF20A KIF21B KIF23 KIF2C KIF3A KIF3B KIF5C KIFAP3 KIFBP KLF13 KLF4 KLF7 KLF8 KLHL21 KLHL22 KLHL24 KLHL36 KLHL4 KLK1 KLK12 KLRB1 KMO KNL1 KNOP1 KPNA5 KREMEN2 KRT10 KRT19 KRT32 KRT37 KRT6A LAGE3 LAIR1 LAMB3 LAMB4 LAMC1 LAMP5 LAMTOR5 LANCL1 LARGE1 LARP6 LASP1 LAX1 LDB1 LDLRAD4 LEPR LIFR LILRB2 LILRB5 LIN37 LLGL1 LLGL2 LMNB2 LMTK2 LNPEP LONRF3 LPGAT1 LPIN1 LRBA LRIG2 LRP10 LRRC1 LRRC15 LRRC20 LRRC32 LRRC47 LRRC49 LRRC59 LRRK1 LRRN2 LRRTM4 LSM2 LSM3 LSM6 LSM7 LTBP1 LTBR LTF LY6G6C LY6H LY9 LYRM2 LZTR1 MAB21L4 MAFB MAFF MAGEL2 MAK16 MAL MAN1A1 MAN2B2 MAP1LC3B MAP2 MAP2K2 MAP2K4 MAP3K12 MAP3K13 MAP3K3 MAP3K8 MAP4 MAP4K3 MAP4K4 MAP4K5 MAP7D1 MAPK10 MAPK1IP1L MAPK7 MAPK8IP3 MAPK9 MAPKAPK5 MAPRE2 MAPRE3 MARCKSL1 MAST1 MAST2 MAST3 MATN2 MATR3 MAVS MAX MBD4 MBNL1 MBNL2 MBOAT7 MBTD1 MBTPS1 MCAT MCF2L MCM3 MCM4 MCM7 MCMBP MCOLN1 MCOLN3 MCTP2 MDH1 MDM2 ME1 ME2 ME3 MED13 MED17 MED18 MED25 MED27 MEF2C MEPCE METTL1 METTL13 METTL22 MFAP5 MGAT4C MGST2 MIA3 MICALL1 MID1IP1 MID2 MILR1 MINDY3 MKKS MKRN2 MKS1 MLEC MLH1 MLH3 MLX MLXIP MME MMP1 MMP17 MMP2 MMP27 MMP28 MOCOS MOCS1 MOCS3 MOG MOGS MORF4L1 MORF4L2 MOSPD1 MPG MPV17 MRC2 MRFAP1L1 MRGBP MROH7 MRPL12 MRPL16 MRPL17 MRPL2 MRPL22 MRPL23 MRPL24 MRPL33 MRPL34 MRPL42 MRPL57 MRPL58 MRPS30 MRPS33 MRPS7 MS4A2 MS4A4A MSL1 MSRA MSRB2 MTCH2 MTFR1 MTIF2 MTM1 MTMR11 MTMR12 MTOR MTSS2 MVB12B MX1 MXD1 MXD4 MXI1 MXRA8 MYBBP1A MYBPC1 MYCT1 MYF5 MYH9 MYL12A MYL5 MYNN MYOZ2 MZF1 N4BP2L2 N4BP3 NAA15 NAA50 NABP1 NACAD NADK NADSYN1 NAE1 NALF1 NALF2 NAP1L1 NAP1L2 NAP1L4 NASP NBN NBPF10 NCAPG2 NCAPH NCBP2 NCDN NCF2 NCOA4 NCOR2 NCS1 NDC1 NDUFA10 NDUFAF1 NDUFB1 NDUFB3 NDUFS3 NDUFS8 NDUFV1 NDUFV2 NEB NECAB2 NECAB3 NEFH NEIL3 NEK1 NEK9 NELFA NELFB NETO2 NEU1 NEUROD2 NEUROD6 NFATC3 NFATC4 NFE2L2 NFE2L3 NFIL3 NFKB2 NFKBIE NFU1 NGLY1 NGRN NHLH1 NINJ2 NIPA2 NIPAL2 NIPAL3 NIPSNAP3B NIT2 NKIRAS2 NLE1 NLGN3 NLK NLRP2 NLRP3 NMB NME4 NMI NMT1 NMU NNT NOD1 NOL11 NOL6 NOL9 NONO NOTCH1 NOTCH2 NOTCH4 NOVA2 NOX4 NPC1 NPM3 NPR2 NPRL2 NPY1R NR1H2 NR2C2 NR3C1 NR4A2 NR4A3 NR5A2 NR6A1 NRAS NRBP1 NRCAM NRDC NRDE2 NRGN NRIP3 NSA2 NTRK2 NTSR2 NUCB2 NUDT13 NUDT9 NUP107 NUP160 NUP188 NUP58 NXPE3 NXPH3 OAS1 OAT OAZ2 OCRL ODC1 ODF2 OGDHL OGG1 OIP5 OLFML2A OR10H3 ORAI2 ORC1 ORM1 OSBPL2 OSER1 OSGIN1 OSGIN2 OSR2 OSTM1 OXSR1 P2RX1 P2RY2 P4HTM PACC1 PACRG PACS1 PACS2 PAFAH1B1 PAFAH2 PAICS PAIP2B PAK1 PAK5 PAK6 PALLD PALS1 PANX1 PAPOLA PAPOLG PAPSS1 PARD6A PARP1 PARP12 PARP2 PATZ1 PAX6 PAXBP1 PBK PCBP3 PCBP4 PCDH12 PCDH8 PCDHB11 PCDHB3 PCDHGC3 PCF11 PCSK7 PDCD1LG2 PDCD4 PDCD5 PDCD6IP PDE5A PDE6B PDE7B PDGFA PDGFRB PDHX PDIA5 PDK2 PDLIM4 PDLIM7 PDPR PDSS1 PDZD7 PEBP1 PEMT PEX10 PEX11A PEX16 PEX2 PEX5L PFAS PFDN2 PFKFB1 PFKFB2 PFKFB4 PFKL PGAM1 PGAP1 PGAP2 PGBD5 PGGHG PGLYRP4 PGM5 PGPEP1 PGRMC1 PHB1 PHC1 PHF20L1 PHF21A PHF3 PHKG1 PI3 PI4K2A PI4KA PIAS2 PICK1 PIDD1 PIEZO1 PIGA PIGB PIGH PIGR PIGV PIH1D1 PIK3C2A PIK3CD PIK3R4 PIKFYVE PITPNM1 PITRM1 PKN2 PKNOX1 PKNOX2 PLA2G7 PLA2R1 PLAAT1 PLAG1 PLAGL1 PLBD1 PLCD1 PLCL1 PLEK PLEKHF2 PLEKHG3 PLEKHJ1 PLEKHM2 PLEKHO1 PLLP PLN PLP2 PLPP3 PLS1 PLSCR1 PLSCR3 PLSCR4 PMAIP1 PMPCB PNKP PNMT PNP PNPO PNRC1 POF1B POFUT1 POLA1 POLD1 POLD3 POLDIP2 POLE2 POLG2 POLM POLR1E POLR2B POLR2C POLR2D POLR2F POLR2J POLR3C POMT2 POP4 POR POU2AF1 PPA2 PPARD PPIA PPIH PPIP5K1 PPM1H PPOX PPP1CA PPP1R11 PPP1R12A PPP1R12B PPP1R13B PPP1R16B PPP1R2 PPP1R26 PPP1R37 PPP1R9A PPP2CB PPP2R2A PPP2R2B PPP2R5B PPP3CB PPP4C PPP4R2 PPT2 PRC1 PRCP PRDM2 PRDX3 PRDX6 PRELP PRICKLE3 PRIM1 PRIM2 PRKAG1 PRKAG2 PRKCA PRKCG PRKCH PRKCQ PRKCSH PRKDC PRKG1 PRKX PRMT1 PRMT5 PRMT7 PRORP PROZ PRP4K PRPF18 PRPH2 PRPS2 PRR15L PRRC1 PRRX2 PRSS12 PSAT1 PSD PSEN1 PSEN2 PSG2 PSKH1 PSMA3 PSMA4 PSMA6 PSMC2 PSMC3IP PSMD10 PSMD11 PSMD12 PSMD14 PSMD6 PSME2 PSME3 PTDSS1 PTGDS PTGES PTK2B PTMA PTMS PTOV1 PTP4A3 PTPN1 PTPN12 PTPN14 PTPN18 PTPN21 PTPN7 PTPN9 PTPRA PTPRF PTPRH PTPRK PTPRN PTPRO PTPRU PTTG1 PUM2 PUM3 PURA PUS1 PVR PWP2 PXMP2 PYCARD PYCR1 PYGM QTRT1 R3HCC1L R3HDM4 RAB11B RAB11FIP1 RAB21 RAB29 RAB2A RAB40C RAB4A RAB5A RABEP2 RAC1 RAC3 RACK1 RAD50 RAD51 RAD51AP1 RAD51D RAD54L RAD54L2 RAD9A RADX RAF1 RALA RALBP1 RALGAPB RALGPS1 RALGPS2 RAMP2 RAP1A RAP1GAP RAPGEF4 RARG RASA1 RASA2 RASAL1 RASL11B RASSF8 RBBP5 RBCK1 RBFOX2 RBKS RBM12B RBM14 RBM15B RBM41 RBM42 RBM8A RBMS1 RBMX RBMX2 RBP1 RCAN1 RCAN2 RCBTB1 RCL1 RCN1 RDH11 RDH5 REC8 RECK RECQL5 REEP1 REEP4 REEP5 RENBP RER1 RERGL RETREG3 REXO4 RFC3 RFC5 RFTN1 RFXANK RGL2 RGN RGP1 RGS10 RGS11 RGS7 RGS9 RHOF RHOQ RIC3 RIPK2 RIPK4 RLIG1 RMC1 RND1 RND2 RNF115 RNF122 RNF187 RNF2 RNF31 RNMT RNPEPL1 RNPS1 RO60 ROBO4 RPA4 RPAP1 RPF1 RPH3AL RPL15 RPL17 RPL18 RPL23A RPL27A RPL30 RPL31 RPL36AL RPL37 RPL37A RPL39L RPL41 RPL6 RPL7A RPLP0 RPLP1 RPP14 RPRM RPS12 RPS13 RPS15A RPS2 RPS21 RPS23 RPS27L RPS3A RPS6KA1 RPS6KA2 RPS6KA4 RPUSD2 RRP12 RRP15 RRP1B RRP8 RRS1 RSAD2 RSL24D1 RSU1 RTF2 RTL8A RTL8C RTN3 RTP4 RUBCNL RUFY1 RUVBL1 RUVBL2 RXYLT1 S100A11 S100A4 S100A5 S100A9 S1PR5 SAC3D1 SACK1E SACM1L SAE1 SAMD14 SAMD4B SAMM50 SARAF SART1 SAYSD1 SBF1 SBNO1 SBNO2 SCAMP5 SCCPDH SCN4A SCN8A SCNN1D SCO2 SCP2 SCPEP1 SCRIB SCYL3 SDAD1 SDC3 SDC4 SDF4 SDHB SDS SEC14L2 SEC14L5 SEC23IP SEC24A SEC24B SECISBP2L SECTM1 SEH1L SELL SEMA3G SEMA4A SERBP1 SERGEF SERINC5 SERP1 SERPINA1 SERPINB1 SERPINE1 SESN1 SETD3 SETD4 SF3A2 SF3A3 SFN SFPQ SFRP4 SFT2D2 SFXN1 SFXN3 SGCA SGCE SGCG SH2B1 SH2B2 SH2B3 SH2D3A SH3BGRL SH3BGRL3 SH3BP2 SH3GLB1 SHC1 SHCBP1 SHLD2 SHQ1 SHROOM2 SIGIRR SIGLEC1 SIGLEC9 SIX1 SKIC2 SKIC8 SKP1 SLAMF8 SLC11A2 SLC12A8 SLC14A2 SLC16A4 SLC19A2 SLC1A1 SLC1A4 SLC1A5 SLC1A6 SLC20A2 SLC22A4 SLC22A5 SLC24A2 SLC24A3 SLC25A11 SLC25A13 SLC25A24 SLC25A3 SLC25A37 SLC25A4 SLC27A3 SLC27A6 SLC2A6 SLC2A9 SLC33A1 SLC35A2 SLC35C1 SLC35E3 SLC35F2 SLC37A4 SLC38A1 SLC38A10 SLC3A2 SLC43A1 SLC48A1 SLC4A1AP SLC4A2 SLC67A1 SLC6A1 SLC6A12 SLC6A6 SLC6A9 SLC75A1 SLC7A1 SLC7A4 SLC7A7 SLC8A2 SLC9A2 SLC9A6 SLC9D1 SLCO1A2 SLCO3A1 SLF2 SLIRP SLIT1 SLK SMIM7 SMO SMPX SMS SNAP29 SNCB SNED1 SNPH SNRNP200 SNRNP35 SNRPA SNRPC SNRPD1 SNRPE SNRPN SNU13 SNX11 SNX13 SNX17 SNX27 SOAT1 SOCS2 SOCS5 SORBS2 SORD SORT1 SOWAHC SOX13 SOX21 SP100 SPA17 SPAG4 SPAG5 SPCS1 SPDL1 SPINT2 SPOCK2 SPP1 SPR SPRING1 SPRYD7 SPTAN1 SPTB SPTBN1 SPTBN5 SQSTM1 SREBF1 SREBF2 SRM SRP54 SRPK3 SRPRB SRRM1 SRRT SRSF11 SRSF3 SRSF4 SRSF7 SS18L1 SS18L2 SSBP1 SSBP2 SSH3 SSR3 ST14 ST3GAL1 ST3GAL2 ST3GAL5 ST6GALNAC2 ST7 ST8SIA3 ST8SIA5 STAB1 STAM2 STAMBP STARD5 STARD7 STAT5B STC2 STEEP1 STIM1 STIMATE STK17A STK4 STMN1 STON1 STRADA STX12 STX16 STXBP1 STXBP5L STYK1 SUGCT SUPT5H SUPT6H SUPT7L SUV39H1 SV2A SYNCRIP SYNE1 SYNE2 SYNGR1 SYNGR3 SYNRG SYP SYT1 SYT13 SZRD1 TACC3 TADA3 TAF10 TAF11 TAF12 TAF13 TAF1C TAF1D TAF4B TAF6L TAOK2 TAP1 TARDBP TARS2 TASP1 TATDN2 TBC1D22A TBC1D9B TBCA TBL1X TBP TBPL1 TBR1 TBX1 TBX21 TBX5 TBXA2R TCEA1 TCEAL4 TCEAL9 TCF20 TCF7L1 TCFL5 TCN1 TCP1 TCTN3 TDP1 TDRKH TEAD1 TEAD3 TECPR2 TERF2IP TESC TET3 TEX2 TFAP2C TFB1M TFB2M TFF3 TFG TFIP11 TGFA TGFBR2 TGFBR3 THAP12 THBS2 THEMIS2 THOC7 THOP1 TIA1 TICAM1 TIMCC TIMM17A TIMM17B TIMM22 TIMM23 TIMM8A TIMP2 TIPARP TJP2 TLR3 TLR8 TM2D3 TM9SF4 TMBIM4 TMCC1 TMED2 TMED5 TMEFF1 TMEM109 TMEM126B TMEM127 TMEM134 TMEM14A TMEM158 TMEM176A TMEM185B TMEM204 TMEM255A TMEM260 TMEM35A TMEM40 TMEM59L TMEM70 TMOD3 TMX1 TNC TNFAIP3 TNFRSF10B TNFRSF10C TNFRSF10D TNIK TNIP1 TNIP2 TNKS2 TNMD TNNI3 TNPO2 TNS3 TOB1 TOMM22 TOMM34 TOP1 TOP2B TOP3A TOP3B TOPBP1 TOR3A TP53I11 TP73 TPR TRA2B TRAF3IP3 TRAK2 TRANK1 TRAPPC10 TREM1 TREX2 TRIAP1 TRIM13 TRIM27 TRIM28 TRIM32 TRIM38 TRIM46 TRIM62 TRIM68 TRIM8 TRIP11 TRIP13 TRIP4 TRIP6 TRMT2A TRMT61B TRPC6 TRPM1 TRPM2 TRPV2 TSC1 TSC22D1 TSC22D2 TSG101 TSKS TSLIG3A TSNAXIP1 TSPAN14 TSPAN8 TSPYL1 TSPYL2 TSR1 TSSC4 TTC23 TTC33 TTC38 TTF2 TTLL1 TTLL3 TTPAL TTYH1 TUBA1B TUBA4B TUBA8 TUBB TUBB3 TUBB4B TUBG1 TUBG2 TUBGCP5 TULP3 TUSC2 TVP23B TWF1 TXK TXLNA TXN TXNL4A U2AF2 U2SURP UAP1 UBA2 UBAC1 UBAP2 UBE2A UBE2G1 UBE2M UBE2N UBE2Q1 UBE2W UBE2Z UBE3B UBE4A UBFD1 UBL3 UBL4A UBQLN2 UBR2 UBR4 UBR7 UCK2 UCN UEVLD UFD1 UFL1 UGCG UGDH UNC13B UNC50 UNC5B UNG UPF1 UQCRC1 URGCP URM1 UROS USB1 USF2 USP1 USP12 USP20 USP24 USP27X USP33 USP34 USP46 USP49 USP7 USPL1 UTP14A UTP20 UTP3 UVRAG VAPB VASP VAV2 VAV3 VBP1 VEGFB VPS28 VPS45 VPS53 VPS9D1 VWA5A WAC WBP4 WDR1 WDR19 WDR26 WDR3 WDR73 WDR77 WDTC1 WEE1 WFS1 WIF1 WIPF2 WNK1 WWP2 WWTR1 XAB2 XBP1 XPC XPO1 XPO4 XPOT XRCC5 YARS1 YEATS2 YIPF3 YJU2B YME1L1 YTHDC2 YTHDF3 YWHAQ ZBTB43 ZC3H11A ZC3H12A ZCCHC14 ZCCHC2 ZCCHC24 ZCCHC8 ZDHHC24 ZDHHC3 ZDHHC7 ZER1 ZFAND1 ZFHX2 ZFP37 ZFR ZFYVE26 ZHX2 ZMAT3 ZMIZ1 ZMPSTE24 ZMYM1 ZNF112 ZNF117 ZNF132 ZNF134 ZNF14 ZNF143 ZNF146 ZNF154 ZNF174 ZNF180 ZNF195 ZNF222 ZNF224 ZNF225 ZNF226 ZNF232 ZNF234 ZNF235 ZNF239 ZNF24 ZNF253 ZNF280B ZNF318 ZNF32 ZNF324 ZNF335 ZNF337 ZNF343 ZNF354A ZNF384 ZNF423 ZNF44 ZNF446 ZNF473 ZNF500 ZNF557 ZNF580 ZNF609 ZNF614 ZNF623 ZNF646 ZNF652 ZNF654 ZNF667 ZNF668 ZNF688 ZNF692 ZNF711 ZNF74 ZNF75D ZNF76 ZNF768 ZNF770 ZNF821 ZNF84 ZPR1 ZRSR2 ZSCAN16 ZSCAN9 ZSWIM8 ZWILCH ZWINT ZZZ3
